Paper: PMC11285326
Source: Rummagene, which extracts columns of genes from supplementary tables. Genes are given as human symbols even where the study used another organism, and not in the table's order.

Column: 13059_2024_3338_MOESM4_ESM.docx-1-DE-Protein_ground-truth
Genes (5): CR1 PECAM1 FCGR2A CD38 LAMP1

Column: 13059_2024_3338_MOESM4_ESM.docx-1-DE-Protein_by_scCross
Genes (5): FCGR2A PECAM1 CLEC12A CD38 CR1

Column: 13059_2024_3338_MOESM4_ESM.docx-1-DE-Gene_ground-truth
Genes (5): TMSB10 ISG15 IFITM3 LY6E IFI6
